Paper: PMC8241792
Gene lists read by software from the paper's tables and supplementary files (Rummagene). Names were converted to human gene symbols, whatever the organism studied; row order is not kept.

Column: 204_2020_2732_MOESM1_ESM.docx-0-
Caption: Supplementary file1 (DOCX 17 kb)
Genes (36): ABCA1, ABCB11, ABCC2, ABCC3, ABCG1, ABCG5, ABCG8, ACAT2, APOA1, APOE, BAAT, CYP27A1, CYP3A4, CYP7A1, CYP7B1, GAPDH, HMGCR, HNF4A, LCAT, LDLR, NPC1L1, NR0B2, NR1H3, NR1H4, SCARB1, SLC10A1, SLC51B, SLCO1B1, SQLE, SREBF1, SREBF2, SULT2A1, UGT1A1, UGT2B4, UGT2B7, VLDLR
